Paper: PMC9316662
Gene lists read by software from the paper's tables and supplementary files (Rummagene). Names were converted to human gene symbols, whatever the organism studied; row order is not kept.

Column: 12859_2022_4840_MOESM1_ESM.xlsx-Supplementary_Table_S1-Table_S1_Complete_list_of_candidate_genes_with_their_corresponding_P-value_for_each_cancer_type_separately; 12859_2022_4840_MOESM1_ESM.xlsx-Supplementary_Table_S1-Unnamed_4; 12859_2022_4840_MOESM1_ESM.xlsx-Supplementary_Table_S1-Unnamed_8; 12859_2022_4840_MOESM1_ESM.xlsx-Supplementary_Table_S1-Unnamed_12; 12859_2022_4840_MOESM1_ESM.xlsx-Supplementary_Table_S1-Unnamed_16; and 14 more
Caption: and Frey’s graph (see method) with 500-fold bootstrapping to find the best-fitted distribution (Fig. **1**)  Additional file 1: Table S1. Complete list of candidate genes with their corresponding P-value for each cancer type separately. Table S2. Complete list of samples with their cancer type and identified subtypes. Table S3. Contribution of each cancer type in proposed cancer subtypes. Table S4. Top 100 significant genes with their corresponding P-value for each subtype separately. Table S5. Top 100 significant gene-motifs with their corresponding P-value for each subtype separately. Table S6: Full list of all enriched gene ontology associated with our identified subtypes. Sheet2: Full list of all enrich pathways associated with our identified subtypes. Table S7. Similarity of Cosmic Signatures and Pan-cancer subtypes
Genes (662): ABCA12, ABCA13, ADAM12, ADAMTS12, ADAMTS20, ADAMTSL1, ADAMTSL3, ADARB2, ADCY2, ADCY8, ADGRB3, ADGRL2, ADGRL3, ADGRV1, AFF2, AFF3, AGAP1, AGBL4, AGMO, AHNAK, AHNAK2, AKAP13, AKAP9, AKNAD1, ALDH1A2, ALK, ANK2, ANK3, ANKRD30A, ANKRD30BL, ANKRD36, ANKS1B, ANO3, AP2A2, APC, APOB, ARHGAP15, ARID1A, ASIC2, ASTN2, ATP10A, ATP8A2, ATRNL1, ATRX, AUTS2, BANK1, BCAS3, BIRC6, BMPR1B, BNC2, BRAF, BRINP3, BSN, C8orf34, CA10, CACNA1A, CACNA1B, CACNA1C, CACNA1E, CACNA1H, CACNA2D1, CACNA2D3, CACNB2, CADM2, CADPS2, CALN1, CAMK4, CAMTA1, CARMIL2, CASP8, CCDC178, CCSER1, CD36, CDH10, CDH12, CDH13, CDH18, CDH2, CDH23, CDH4, CDH8, CDH9, CDK14, CELSR3, CFAP299, CFAP46, CHD6, CHD7, CHRM3, CLSTN2, CLVS1, CMYA5, CNBD1, CNOT12, CNTN1, CNTN3, CNTN4, CNTN5, CNTN6, CNTNAP2, CNTNAP5, COL11A1, COL12A1, COL22A1, COL23A1, COL5A1, COL6A3, CPNE4, CREB5, CREBBP, CROCC, CSDE1, CSMD1, CSMD2, CSMD3, CTNNA2, CTNNA3, CTNNB1, CTNND2, CUBN, DAB1, DACH2, DALRD3, DCC, DCDC1, DCHS1, DCHS2, DCLK1, DGKB, DGKI, DHX32, DIAPH2, DIDO1, DIP2C, DKK2, DLC1, DLG2, DLGAP1, DMD, DNAH1, DNAH10, DNAH11, DNAH17, DNAH2, DNAH3, DNAH5, DNAH6, DNAH7, DNAH8, DNAH9, DNM3, DOCK1, DOCK2, DOCK3, DOK6, DPP10, DPP6, DPYD, DSCAM, DSPP, DST, DYNC1H1, EBF1, EDIL3, EGFR, EIF2B5, ELMO1, EMCN, ENTREP2, EP300, EP400, EPB41L3, EPDR1, EPHA3, EPHA5, EPHA6, EPHB1, ERBB2, ERBB4, ERC2, ERCC2, ERICH3, ESPL1, ESR1, ESR2, ESRRG, EXOC4, EYS, FAM135B, FANK1, FAT1, FAT2, FAT3, FAT4, FBN2, FBXL7, FBXW7, FGF12, FGF13, FGF14, FGFR3, FHIT, FIP1L1, FLG, FLNC, FMN2, FOXP1, FOXP2, FPGT-TNNI3K, FRAS1, FRG1, FRG2C, FRMD4A, FRMPD4, FRY, FSIP2, FSTL5, GABBR2, GABRA2, GABRB1, GABRB3, GABRG3, GALNT13, GALNT17, GALNTL6, GGT1, GLI3, GLIS3, GNGT1, GOLGB1, GPC5, GPC6, GPHN, GPM6A, GPR158, GRIA1, GRIA4, GRID1, GRID2, GRIK2, GRIK4, GRIN2A, GRIN2B, GRM1, GRM5, GRM7, GRM8, GUCY1A2, GULP1, HBE1, HBG2, HCN1, HDAC9, HECW1, HELZ2, HERC2, HLA-A, HLA-B, HLA-DRB1, HMCN1, HOOK2, HPSE2, HRAS, HRNR, HS3ST4, HS6ST3, HSPG2, HTR2C, HYDIN, IDH1, IGFN1, IGLL5, IL1RAPL1, IL1RAPL2, IMMP2L, INPP4B, KALRN, KATNIP, KCNAB1, KCNB2, KCND2, KCNH1, KCNH5, KCNH7, KCNIP4, KCNJ12, KCNMA1, KCNMB2, KCNQ1, KCNQ3, KCNQ5, KCNS3, KCNT2, KCTD8, KDM6A, KHDRBS2, KIAA1217, KIF26B, KIR3DL1, KIRREL3, KLHL1, KMT2C, KMT2D, KNDC1, KRAS, KSR2, L3MBTL4, LAMA1, LAMA2, LAMA3, LAMA5, LARGE1, LDB2, LHFPL3, LINGO2, LPP, LRBA, LRCH2, LRFN5, LRMDA, LRP1, LRP1B, LRP2, LRRC4C, LRRC56, LRRC7, LRRK2, LRRTM4, LSAMP, LUZP2, LYST, MACF1, MACROD2, MAGI1, MAGI2, MALRD1, MAN1B1, MAP2, MARCHF1, MAST4, MCTP1, MDGA2, MDN1, MECOM, MED12L, MGAM, MGAT4C, MIPOL1, MMP16, MMP26, MSR1, MTOR, MTUS2, MUC12, MUC16, MUC17, MUC2, MUC3A, MUC4, MUC5AC, MUC5B, MUC6, MYCBP2, MYH13, MYH9, MYO15A, MYO16, MYO3A, MYO7B, MYT1L, NAALADL2, NALCN, NALF1, NAV2, NAV3, NBEA, NBPF1, NCAM2, NCKAP5, NDST4, NEB, NEGR1, NELL1, NELL2, NFIA, NKAIN2, NKAIN3, NLGN1, NLGN4X, NOL4, NOTCH1, NOTCH2, NOX4, NPAS3, NRAS, NRG1, NRG3, NRXN1, NRXN3, NTM, NTRK3, NXPH1, OBSCN, OCA2, OPCML, OR2L13, OXR1, PACRG, PAPPA2, PARD3, PARD3B, PBRM1, PCDH10, PCDH11X, PCDH11Y, PCDH15, PCDH17, PCDH7, PCDH9, PCDHA1, PCDHA10, PCDHA11, PCDHA12, PCDHA13, PCDHA2, PCDHA3, PCDHA4, PCDHA5, PCDHA6, PCDHA7, PCDHA8, PCDHA9, PCDHB10, PCDHB2, PCDHB3, PCDHB7, PCDHB8, PCDHGA1, PCDHGA10, PCDHGA11, PCDHGA2, PCDHGA3, PCDHGA4, PCDHGA5, PCDHGA6, PCDHGA7, PCDHGA8, PCDHGA9, PCDHGB1, PCDHGB2, PCDHGB3, PCDHGB4, PCDHGB6, PCDHGB7, PCLO, PCNT, PDE10A, PDE1C, PDE3A, PDE4B, PDE4D, PDE4DIP, PDGFC, PDGFD, PDZD2, PDZRN4, PHACTR1, PID1, PIEZO2, PIK3C2G, PIK3CA, PKD1, PKHD1, PKHD1L1, PLCB1, PLCB4, PLCL1, PLD5, PLEC, PLEKHB2, PLXDC2, PLXNA4, POU6F2, PPFIA2, PPFIA3, PPP2R2B, PRDM16, PREX2, PRIM2, PRKCB, PRKD1, PRKDC, PRKG1, PRKN, PRR4, PSD, PSD3, PTEN, PTH2R, PTPN11, PTPRD, PTPRG, PTPRK, PTPRM, PTPRN2, PTPRT, PXDN, PXDNL, RABGAP1L, RAD51B, RALYL, RANBP2, RARB, RASGEF1B, RB1, RBFOX1, RBFOX3, RBMS3, RELN, RGS6, RGS7, RIMBP2, RIMS1, RIMS2, RIT2, RNF123, RNF213, ROBO1, ROBO2, RORA, RP1L1, RPS6KA2, RPTOR, RUNX1, RYR1, RYR2, RYR3, SACS, SCRIB, SDK1, SEMA3A, SEMA3E, SEMA5A, SEMA6D, SGCD, SGCZ, SHANK2, SHISA6, SHISA9, SLC25A21, SLC27A6, SLC44A5, SLC4A10, SLC8A1, SLC9A9, SLCO1B3, SLCO1B3-SLCO1B7, SLIT2, SLIT3, SMG1, SMYD3, SNTG1, SNTG2, SORCS1, SORCS2, SORCS3, SOX5, SOX6, SPAG16, SPEG, SPEN, SPOCK1, SPOCK3, SPTA1, SPTAN1, SRRM2, ST18, ST6GALNAC3, STAB2, STAG2, STK32B, STPG2, STXBP5L, SUGCT, SUMF1, SYN3, SYNE1, SYNE2, SYT1, TACC2, TAFA1, TAFA2, TAFA5, TBC1D5, TCERG1L, TCHH, TENM1, TENM2, TENM3, TENM4, TG, THSD4, THSD7B, TMEM132B, TMEM132C, TMEM132D, TMEM232, TMPRSS15, TMTC2, TNNI3K, TNR, TNXB, TP53, TPR, TPSAB1, TRAPPC9, TRDN, TRHDE, TRIM5, TRPC6, TRPM3, TRPS1, TRRAP, TSC2, TSHZ2, TSPEAR, TTC6, TTN, TUSC3, UBR4, UGT1A1, UGT1A10, ULK4, UNC13C, UNC5C, UNC5D, UNC79, UNC80, USH2A, VCAN, VHL, VPS13B, VPS13D, WDFY4, WDPCP, WIZ, WWOX, XIRP2, XKR4, ZBTB20, ZFHX3, ZFHX4, ZFPM2, ZMAT4, ZNF385D, ZNF423, ZNF536, ZNF717, ZNF804A, ZNF804B, ZNF814, ZPLD1

Column: 12859_2022_4840_MOESM1_ESM.xlsx-Supplementary_Table_S2-Unnamed_2
Genes (10): C12orf57, C2, C3, C4A, C5, C6, C7, C9, PLAC8, SUPT20H

Column: 12859_2022_4840_MOESM1_ESM.xlsx-Supplementary_Table_S4-Table_S4_Top_100_significant_genes_with_their_corresponding_P-value_for_each_subtype_separately
Genes (97): ADGRB3, ADGRL3, AGBL1, AGBL4, ANKS1B, ASIC2, AUTS2, CADM2, CALN1, CCSER1, CDH12, CDH13, CDH18, CDH4, CNBD1, CNTN4, CNTN5, CNTNAP2, CNTNAP5, CSMD1, CSMD3, CTNNA2, CTNNA3, CTNND2, DAB1, DCC, DGKB, DLG2, DMD, DPP10, DPP6, ERBB4, EYS, FGF14, FHIT, FSTL5, GALNTL6, GPC5, GPC6, GRID1, GRID2, GRM7, GRM8, HS6ST3, IL1RAPL1, IL1RAPL2, IQCJ-SCHIP1, KCNIP4, KHDRBS2, LRP1B, LRRC4C, LRRTM4, LSAMP, MACROD2, MAGI2, MDGA2, MGAT4C, NAALADL2, NALF1, NEGR1, NELL1, NKAIN2, NKAIN3, NRG1, NRG3, NRXN1, NRXN3, NTM, OPCML, PCDH15, PCDH9, PDE4D, PRKG1, PRKN, PTPRD, PTPRN2, PTPRT, RALYL, RBFOX1, RGS7, ROBO1, ROBO2, RUNX1, RYR2, SDK1, SGCD, SGCZ, SNTG1, SPAG16, STPG2, TBC1D5, TENM2, THSD7B, TMEM132C, TMEM132D, WWOX, ZNF385D

Column: 12859_2022_4840_MOESM1_ESM.xlsx-Supplementary_Table_S4-Unnamed_2
Genes (97): ADGRB3, ADGRL3, AGBL1, AGBL4, ANKS1B, ASIC2, AUTS2, CADM2, CCSER1, CDH12, CDH13, CDH18, CDH4, CNBD1, CNTN4, CNTN5, CNTNAP2, CNTNAP5, CSMD1, CSMD3, CTNNA2, CTNNA3, DAB1, DCC, DGKB, DLG2, DMD, DPP10, DPP6, EDIL3, EPHA6, ERBB4, EYS, FGF14, FHIT, FOXP2, FSTL5, GALNT13, GALNTL6, GPC5, GPC6, GRID2, GRM7, GRM8, HCN1, IL1RAPL1, IL1RAPL2, IQCJ-SCHIP1, KCNIP4, KHDRBS2, LINGO2, LRP1B, LRRC4C, LRRTM4, LSAMP, MACROD2, MAGI2, MDGA2, MGAT4C, NAALADL2, NALF1, NEGR1, NELL1, NKAIN2, NKAIN3, NRG1, NRG3, NRXN1, NRXN3, NTM, OPCML, PCDH11X, PCDH15, PCDH9, PDE4D, PRKG1, PRKN, PTPRD, PTPRN2, PTPRT, RALYL, RBFOX1, RGS7, ROBO1, ROBO2, RUNX1, RYR2, SGCD, SGCZ, SNTG1, SPAG16, STPG2, TBC1D5, TENM2, THSD7B, TMEM132D, ZNF385D

Column: 12859_2022_4840_MOESM1_ESM.xlsx-Supplementary_Table_S4-Unnamed_4
Genes (75): AGAP4, ANKRD20A1, ANKRD30BL, ANKRD36, ANKRD36C, ANXA8, AQP7, CDK11A, CROCC, FOXD4L4, FRG1, FRG2C, GAGE12C, GAGE12E, GAGE12F, GAGE12G, GAGE12H, GAGE2A, GOLGA6B, GOLGA6L10, GOLGA6L9, GOLGA8F, GOLGA8N, GOLGA8O, GOLGA8Q, GOLGA8R, HLA-DRB1, MUC4, NBPF1, NBPF10, NBPF11, NBPF12, NBPF14, NBPF15, NBPF20, NBPF8, NBPF9, NPIPA8, POTEB, POTEB2, POTEH, POTEM, PRAMEF13, PRAMEF15, PRAMEF5, PRAMEF6, PRAMEF9, PRSS1, RGPD5, RGPD6, TBC1D3, TBC1D3B, TBC1D3C, TBC1D3G, TBC1D3H, USP17L11, USP17L12, USP17L13, USP17L15, USP17L17, USP17L18, USP17L19, USP17L20, USP17L21, USP17L22, USP17L24, USP17L25, USP17L26, USP17L27, USP17L28, USP17L29, USP17L30, USP17L5, ZNG1E, ZNG1F

Column: 12859_2022_4840_MOESM1_ESM.xlsx-Supplementary_Table_S4-Unnamed_6
Genes (92): ABCA7, AK2, AP2A2, AQP7, ATP2B3, ATXN3, AVPR2, B4GALT7, BRAF, C2CD4A, CAMKK2, CCNDBP1, CD151, CDK11A, CDKN1C, CFHR1, CNN2, CSDE1, DONSON, ENOSF1, FAM186A, FBRS, FBXW10B, FRG1, FRG2C, GADD45G, GOLGA6L2, GPAT2, GRIN2C, HCAR2, HCST, HLA-C, KCNJ12, KIR2DL3, KIR2DL4, KIR3DL2, KIR3DL3, KLRC2, KLRC3, KRT10, KYAT3, LGI4, LILRB2, MAN1B1, MAP2K3, MICA, MUC12, MUC16, MUC20, MUC3A, MUC6, NEFH, NRAS, OR4C5, OR8U1, OR9G1, PABPC1, PCMTD1, PGM3, POLR2L, PRR14, PRR19, PRR4, PRSS1, PRSS3, PSPH, RAD23A, RBMXL1, RFPL3, SAA1, SAA2, SAPCD2, SIRPB1, SLC25A5, SLC35E2B, SPANXD, TAS2R14, TAS2R30, TAS2R31, TAS2R43, TAS2R46, TMUB1, TPM2, TPSAB1, TPSD1, TPSG1, TYROBP, UTS2R, ZNF141, ZNF717, ZNHIT2, ZXDB

Column: 12859_2022_4840_MOESM1_ESM.xlsx-Supplementary_Table_S4-Unnamed_8
Genes (89): ARAF, ASB11, ASMTL, CAVIN3, CCSER1, CEBPE, CFAP119, CNTNAP2, COMMD3, CSF2RA, CSMD1, CSMD3, CTNNA3, DACH2, DMD, DPP10, DUSP8, EIF1AY, EYS, F8A2, FAM8A1, FUNDC1, GPC6, GPR82, GTPBP4, GZMH, HBZ, HLA-DQB1, HLA-DRB1, HLA-DRB5, HMGB3, IFITM1, IL1RAPL1, ITPRIPL2, KCNA7, KLHL34, LGALS12, LRP1B, LRRC4C, LSAMP, MACROD2, MAP2K3, MBD3L5, MCEMP1, MID1IP1, MILR1, MIOX, NDUFS3, OR1L6, OR2T7, OSR2, PCDH15, PDZK1IP1, PHKG2, PIRT, PPP2R3B, PSMG3, PTPMT1, PTPRD, PTPRN2, RASL11B, RBFOX1, RNF40, ROBO2, RPS17, RTL8A, SATL1, SCGB1C1, SLC41A1, SNX12, SSX1, TBL1Y, TCEAL4, TMEM238, TMEM268, TMSB4Y, TP53I3, TRAPPC5, TSC22D3, TSEN34, TSPAN7, TSPO, TSPY2, TSPY4, UAP1L1, UBE2A, VCY1B, ZMYM3, ZNF692

Column: 12859_2022_4840_MOESM1_ESM.xlsx-Supplementary_Table_S4-Unnamed_10
Genes (97): ABCB6, AGER, AHNAK2, AP4M1, APOB, ATG9A, AUP1, BAP1, BOLA1, C1QL4, CARMIL3, CCL27, CD68, CNOT12, CNPPD1, CNTNAP1, COL7A1, COXFA4L2, CTNNB1, CTU2, DALRD3, DAZ3, ECM1, EIF2B4, ELOA2, FAM174C, FAM47C, FCHSD1, FKBP2, FLG, FLNA, GALT, GGN, GPR45, GPR62, GPSM3, H2AC20, H2AC21, H2BC21, H3C11, HAGHL, HTRA2, IGFLR1, IL11RA, INO80E, IPO4, IRF7, KAT2A, KLHL34, KMT2D, LPIN3, MAGEA6, MBD6, MCM7, MEA1, MUC16, MUC5B, MUS81, MYH7, NDUFAF3, PBX2, PCDHB8, PDCD11, PNKP, PRDX5, PRG4, PRSS53, PSENEN, RANBP6, RELL2, RNF31, RNF5, RP1, RUSC1, SACK1H, SLC25A22, SMPD2, SNRNP200, SNX17, SPATA31G1, SPTA1, SRRM2, TAP1, TARS2, TMEM147, TP53, TPR, TRAPPC14, TRMT112, TRO, TROAP, TTN, U2AF1L4, USP21, WDR46, WDR6, ZNF513

Column: 12859_2022_4840_MOESM1_ESM.xlsx-Supplementary_Table_S4-Unnamed_12
Genes (82): AGAP9, AMY1B, BOLA2B, CCL3L1, CCL3L3, CFC1B, CT45A3, CT45A5, CT47A10, CT47A5, CT47A6, CT47A7, CT47A8, CT47A9, DDT, DDTL, DDX3Y, DUX4, EIF3CL, F8A1, FAM90A26, GAGE12D, GAGE12E, GAGE12F, GAGE12J, GAGE13, GAGE2B, GAGE2C, GAGE2E, GOLGA6L10, GOLGA6L9, GSTT1, GSTT2B, H2AB1, H2AC18, H2AC19, H3C14, H3C15, H4C14, H4C15, HSFX1, KDM5D, MAGEA6, MAGEA9B, NPIPB3, OPN1MW2, OR4F21, PIGY, PRAMEF17, PRAMEF18, PRAMEF5, PRAMEF9, PRR20B, PRR20C, PRR20D, RGPD5, RIMBP3, RIMBP3B, SERF1A, SLX1A, SLX1B, SOX15, SPATA31A1, SPATA31A5, SPATA31A7, SPIN2B, SULT1A3, SULT1A4, TCEAL8, TGIF2LY, TMUB1, TRIM73, TSPY2, TSPY4, TSPY8, USP17L23, USP17L28, USP17L29, USP51, VCX3B, VHL, ZNF84

Column: 12859_2022_4840_MOESM1_ESM.xlsx-Supplementary_Table_S4-Unnamed_14
Genes (86): ADAM30, ANKLE1, ARMCX2, BAG5, BEX2, BEX3, BOLA2B, BRAF, C16orf86, C19orf67, CBY3, CCDC106, CD68, CDPF1, CHMP4A, COMTD1, CT45A5, CXorf65, DOLK, DRD4, DRD5, DUSP7, EIF4A1, ENKD1, FAM43B, FOXO4, FOXR2, FRG1, GAGE12J, GAGE13, GAGE2B, GAGE2C, GLA, GPR101, GPR119, GTF2H2C, HNRNPH2, HYPK, IL2RG, IRF7, KREMEN2, KRTAP10-4, KRTAP10-5, KRTAP4-3, KRTAP4-5, KTI12, LGI3, LIMS3, LIPT1, MAGEH1, MRPL53, NPB, NPIPB3, OR11H12, OR2A42, OVCA2, P2RY4, PAQR4, PARD6A, PDZD11, PGAM4, PIM2, PORCN, PRAMEF13, RAB1B, RAB41, RCC1L, RPL36A-HNRNPH2, SAMD1, SDR39U1, SERINC4, SFTPC, SOWAHD, SRSF9, SSX4, STK16, SWSAP1, TMEM121, TMUB1, TOMM6, TRIM47, USP17L24, USP17L25, WDR54, ZNF580, ZNF581

Column: 12859_2022_4840_MOESM1_ESM.xlsx-Supplementary_Table_S4-Unnamed_16
Genes (92): ABCB6, ABCC10, ABHD17A, AGAP4, AHNAK2, AKT1, ANKRD36, AQP7, ATP12A, CFAP119, COQ10A, CS, CT47A5, CT47A6, CT47A7, CTAGE9, CYC1, CYP21A2, CYP27B1, DGKA, DISP2, DLK2, EPHB3, ERBB2, EXOC7, FAM156B, FASTK, FBXL15, FGFR3, GATC, GGT1, GGTLC2, GOLGA6L10, GOLGA6L9, H1-5, H2AC16, H2AC17, H2BC17, H3C12, H4C15, HLA-B, HSFX2, IMPDH2, KBTBD4, KDM6A, KRT19, KRTAP10-7, LAT, METTL1, MIEN1, MTMR11, MUC16, MUC17, MUC2, MUC20, MUC4, NAB2, NDUFAF3, NUTM2D, PCDHB16, PCDHB2, PCDHB3, PNCK, PROCA1, PRR20D, PTPMT1, RIMBP3, RNF113A, RXRB, SCX, SELPLG, SF3B4, SIK1, SLC39A7, SLC4A2, SPATA31A5, SPDYE2B, SPNS1, TMEM179B, TMPRSS13, TP53TG3B, TPSAB1, UBC, XAGE1A, XAGE1B, ZBTB4, ZFP69, ZNF174, ZNF202, ZNF205, ZNF84, ZSWIM4

Column: 12859_2022_4840_MOESM1_ESM.xlsx-Supplementary_Table_S4-Unnamed_18
Genes (90): ACOT4, ALPG, ANKLE1, ANXA2R, AP1S2, APOA5, ARL4C, ARMCX1, BEX3, C12orf71, C17orf100, CAMK2N2, CCNA2, CDCA3, CFHR1, CHTF8, CNKSR1, CNPY2, CSDE1, CST6, CYP2D6, CYSLTR2, DVL2, ERAS, FAM111A, FAM229A, FBRS, FSHB, FST, FUT3, FUT6, GALT, GLUD2, GPSM3, GPX1, HNRNPA0, JMJD8, KIAA0930, KRT26, KRTAP24-1, LCE1F, LPAR4, MST1R, MT2A, NEFH, NOXO1, NPB, NPM3, NRAS, OR2Z1, OR6K2, OR8A1, OR9I1, ORM1, PAN2, PCSK1N, PHF19, PHLDA3, PMM1, PNMA1, PSME3, RAB40AL, RBMX2, RFPL3, RHBDL1, RPP25L, RPS23, RSPH4A, SASH3, SCML1, SEPHS2, SIGMAR1, SLC25A5, SLC2A4, SRSF10, STUB1, SUMO4, TAF9B, TAS2R46, TCEAL4, TEX13B, THAP3, TMEM203, TPSG1, TSR1, UBXN1, YBX2, ZBTB22, ZNF2, ZPR1

Column: 12859_2022_4840_MOESM1_ESM.xlsx-Supplementary_Table_S4-Unnamed_20
Genes (90): ACTR8, ALG10B, AMPD2, ANTKMT, APEX1, APEX2, BTBD18, C12orf43, C16orf90, CAMP, CCDC78, CD300A, CFAP107, CKMT1A, CLCNKA, CLEC18A, CYSRT1, DCTPP1, DDX24, EMC9, FAM180B, FDCSP, FHIP1B, FITM1, FZD5, GADD45GIP1, GFER, GIPR, GOLGA6B, GOLGA6L10, GPAT2, GPKOW, H2AC7, H3C4, HAGHL, HAL, HAUS5, IL17RB, ING2, ITPRIPL1, KBTBD4, KDELR1, KLK5, LTB4R, LTB4R2, METRN, MRPL12, MYCBPAP, NCKIPSD, OR2AG2, OR2T12, OSGEP, OVOL3, PDHA2, PIP4P1, PLA2G2D, POLR2I, POTED, PRAMEF22, PSME1, PTPN11, RGN, RNASEH2C, RNF208, SELENOH, SELENOO, SGSM2, SLC4A1, SPATA31H1, SPRYD3, SREK1, SSNA1, SUPT16H, SYNGR3, TIMM8B, TMEM253, TMX2, TNS2, TP53RK, TRIM73, TUBGCP6, U2AF2, UQCR10, USP17L17, USP17L18, VANGL2, VCX3B, ZBTB21, ZCCHC3, ZNF524

Column: 12859_2022_4840_MOESM1_ESM.xlsx-Supplementary_Table_S4-Unnamed_22
Genes (84): ACP5, ADAM8, ANTKMT, AOC2, APOBR, ARMCX2, BRF2, C1orf122, CCL3L1, CFP, CITED1, CREB3, CRIP1, CT47A12, CTAG2, CZIB, DNAJC28, DYNLT4, EBLN2, EEF1B2, EPOR, ERAS, EXOSC4, GNG13, GPAA1, GPAT2, GPR174, GPSM3, H4C2, HIGD1B, HNRNPH2, HSD17B8, IDH1, IFITM1, IRAK1, KRAS, LAMB2, LBX2, LYPLA2, LZTS2, MAGEF1, MARCKSL1, MBD3L4, MFAP2, MUC1, NAT8, NDUFA1, NME3, NPFF, PBX2, PNRC2, PRAF2, PRAMEF13, PRAMEF20, RCE1, RHOXF2B, RILP, RNF113A, RPS6KB2, SAPCD1, SLC10A3, SPATA25, SPATA31A1, SRSF10, SUV39H1, SWSAP1, TARBP2, TEX28, TLCD3A, TOE1, TP53, TRIAP1, TRIM46, TUBB4B, UBL4A, UBQLN2, UQCRQ, USP11, USP51, ZCCHC18, ZDHHC12, ZNF319, ZNF84, ZSWIM1

Column: 12859_2022_4840_MOESM1_ESM.xlsx-Supplementary_Table_S4-Unnamed_24
Genes (97): ACADVL, ACD, AHNAK2, AJM1, APOB, ARFGAP2, C2orf81, CBLL2, CCNA2, CFC1B, CHMP2A, CHRNG, CPSF1, CXorf65, DCHS1, DVL2, ENKD1, EPPK1, EXOSC4, FCHSD1, FLG, FLG2, FLNC, FOXO4, GARIN4, HRNR, HYAL3, IFRD2, IRF7, JMJD8, KLHL34, KMT2B, KMT2D, MAGEA6, MBD1, MRPS34, MUC16, MUC5B, NKAP, NME3, NPAP1, NRAS, PARD6A, PCDHB12, PCDHB13, PCDHB16, PCDHB2, PCDHB3, PCDHB6, PCDHB7, PCDHB8, PCDHGA1, PCDHGA10, PCDHGA11, PCDHGA12, PCDHGA2, PCDHGA3, PCDHGA4, PCDHGA5, PCDHGA6, PCDHGA7, PCDHGA8, PCDHGA9, PCDHGB1, PCDHGB2, PCDHGB3, PCDHGB4, PCDHGB6, PCDHGB7, PCDHGC3, PCDHGC4, PCDHGC5, PHPT1, PIK3CA, PLEC, PPRC1, PRAF2, PRAMEF18, PSME1, PSME2, RBMY1E, RCE1, RHBDL1, RP1, SNX17, SSRP1, STUB1, TAF1L, TAPBP, TP53, TPP1, TTN, UQCRQ, VAT1, WDR54, WDR90, ZNF513

Column: 12859_2022_4840_MOESM1_ESM.xlsx-Supplementary_Table_S4-Unnamed_26
Genes (98): AHNAK2, APOB, CD163, CDK3, CELSR3, COL7A1, CSDE1, DNAH1, DNAH10, DNAH2, DNAH5, DNAH8, DSP, EIF2B5, ELOA2, EPPK1, EVPL, FAM47C, FCGBP, FLG, FLG2, FLNC, HBE1, HBG2, HELZ2, HRNR, HSPG2, KIF4B, KMT2B, KMT2D, LAMA5, LAMB2, MAGEC1, MGAM, MROH2B, MUC16, MUC17, MXRA5, MYH1, MYH2, MYH4, MYH7, NEB, NRAS, OBSCN, PCDHA1, PCDHA10, PCDHA11, PCDHA12, PCDHA13, PCDHA2, PCDHA3, PCDHA4, PCDHA5, PCDHA6, PCDHA7, PCDHA8, PCDHA9, PCDHB10, PCDHB12, PCDHB13, PCDHB16, PCDHB2, PCDHB7, PCDHB8, PCDHGA1, PCDHGA10, PCDHGA11, PCDHGA2, PCDHGA3, PCDHGA4, PCDHGA5, PCDHGA6, PCDHGA7, PCDHGA8, PCDHGA9, PCDHGB1, PCDHGB2, PCDHGB3, PCDHGB4, PCDHGB6, PCDHGB7, PCLO, PEG3, PLEC, PRRC2A, RP1, RYR1, SAMD9, SPEM1, SPEN, SPTA1, STAB1, TNXB, TTN, UBR4, XIRP1, ZNF646

Column: 12859_2022_4840_MOESM1_ESM.xlsx-Supplementary_Table_S4-Unnamed_28
Genes (95): AHNAK2, AMER1, AMIGO3, ANKRD34A, APC, ATP6AP1, AUP1, BAP1, C8orf82, CATSPERQ, CCDC87, CDHR5, CIDEB, CT47A12, CT47A8, CT47A9, CXorf65, DCAF12L2, DCST2, DYNLT4, EMD, EME2, EXOSC4, FAM47C, FBXL6, FLNA, FOXH1, FOXO4, GMPPB, GPAA1, GPRASP1, HELZ2, HIPK4, HIRIP3, HSPA1A, HSPA1L, INKA1, IRF2BPL, IRF7, KIFC2, KLHL34, KMT2B, KRAS, LMNTD2, LRP1, LRRC14, LRRC24, LSM2, LTK, MAGEC1, MBD6, MRPS34, MUC16, MUC5B, NEFH, NME3, PCBP1, PCDHA1, PCDHA10, PCDHA11, PCDHA12, PCDHA13, PCDHA2, PCDHA3, PCDHA4, PCDHA5, PCDHA6, PCDHA7, PCDHA8, PCDHA9, PCDHAC1, PCDHAC2, PCDHB14, PCDHB7, PCDHB8, PLEKHJ1, PLXNB3, PRPF8, PRRT2, PRSS53, PTOV1, RBMY1A1, RECQL4, RHBDL1, SLC25A5, SLC33A2, SOX15, SRPK3, STUB1, TMEM198, TNFSF13, TP53, TRIM46, TTN, ZNF646

Column: 12859_2022_4840_MOESM1_ESM.xlsx-Supplementary_Table_S4-Unnamed_30
Genes (100): ADAM22, ADAMTS2, ADAMTS6, ADCY2, AMPH, ANKRD44, ANO2, APBA2, ARAP2, ARHGAP10, ARHGAP15, ARHGAP28, ARID1B, BRINP1, CADPS2, CCDC85A, CDH10, CDH7, CDK14, CELF2, CFAP61, CLDN11, CNTLN, CNTN1, COL11A1, COL19A1, COL23A1, CTNNA1, CTNNA2, DNAH9, DOCK3, EPB41L3, EPDR1, EPHA3, EPHA6, ERC1, EYA2, FNDC3B, FOXN3, FSTL4, FUT8, GAS7, HDAC4, HDAC9, HECW1, HHAT, ITGA8, KCNK2, KCNQ1, KMT2C, LIMCH1, LRRC7, LTBP1, MAD1L1, MAP2, MAST4, MECOM, MEF2C, MGST1, MSR1, MYO16, MYO3B, NAV3, NEBL, NOX4, NRXN3, PHACTR3, PREX2, PRKCH, PTGER3, RARB, RASAL2, RBFOX1, RCN1, RIMBP2, RIMS1, RORA, RPH3A, RPS6KA2, RUNX1T1, SDK2, SEMA3A, SKAP2, SLC4A4, SNX29, STAU2, STON1-GTF2A1L, SYT1, TASP1, TBC1D22A, TG, THSD7A, TLL1, TRHDE, TRIO, TRPM3, USH2A, VRK2, WDR70, ZPBP

Column: 12859_2022_4840_MOESM1_ESM.xlsx-Supplementary_Table_S4-Unnamed_32
Genes (100): ABCB1, ADAM22, ADAMTS18, ADRA1A, AOAH, ASXL3, ATP8B4, BBS9, BMP5, BRINP1, CBLN2, CCDC39, CDH10, CDH7, CFH, CFHR2, CFHR4, COL8A1, CPE, DNAAF11, DNAH7, DPYS, DRC11, EBF3, EPDR1, EPHA7, FAM13C, FOLH1, GABRA6, GABRG2, GDAP1, GHR, GLRB, GRIA2, HMGCLL1, IMPG1, ITGA8, LEPR, LHCGR, LIN7A, LRP12, LRRIQ1, MPPED2, MROH9, NECAB1, NEK11, NME8, NOL4, NOS1, NOVA1, NOX4, NXPH2, OLFM3, OPRM1, OSBPL6, PCDH17, PDGFC, PEX5L, PGR, PTGER3, PTGFR, PTPRQ, RNF217, RTN1, RUNDC3B, SCN2A, SCN7A, SEZ6L, SFRP4, SGCG, SH3GL2, SH3GL3, SLC14A2, SLC16A7, SLC26A7, SLC39A12, SLC6A11, SLCO1A2, SLCO1B1, SLCO1B3, SLCO5A1, SNRPN, SOHLH2, SRRM4, ST6GAL2, ST6GALNAC5, STAC, STON1-GTF2A1L, SULF1, TACR1, TBX15, TLL1, TMEFF2, TRIM5, TRPC4, TTC29, TWIST1, UNC80, ZBTB16, ZNF385B

Column: 12859_2022_4840_MOESM1_ESM.xlsx-Supplementary_Table_S5-Table_S5_Top_100_significant_gene-motifs_with_their_corresponding_P-value_for_each_subtype_separately
Genes (51): ASIC2, CADM2, CALN1, CDH12, CDH13, CDH4, CNTN5, CNTNAP2, CSMD1, CSMD3, CTNNA3, CTNND2, DCC, DLG2, DMD, DPP10, DPP6, EYS, GALNTL6, GPC5, GRID1, GRID2, HS6ST3, KCNIP4, LRP1B, LRRC4C, LSAMP, MACROD2, MARCHF1, MDGA2, MGAT4C, NALF1, NELL1, NRG1, NRG3, OPCML, PCDH15, PRKN, PTPRD, PTPRN2, RGS7, ROBO2, RUNX1, RYR2, SDK1, SGCZ, SNTG1, SPAG16, TMEM132C, TMEM132D, WWOX

Column: 12859_2022_4840_MOESM1_ESM.xlsx-Supplementary_Table_S5-Unnamed_3
Genes (46): CADM2, CDH13, CDH18, CDH4, CNBD1, CNTN4, CNTN5, CNTNAP2, CNTNAP5, CSMD1, CSMD3, CTNNA3, DCC, DLG2, DPP10, DPP6, EYS, GALNTL6, GRID2, GRM8, KCNIP4, LINGO2, LRP1B, LRRC4C, LSAMP, MACROD2, MAGI2, MDGA2, NEGR1, NELL1, NRG1, NRG3, NTM, OPCML, PCDH15, PRKG1, PRKN, PTPRD, PTPRN2, PTPRT, ROBO2, RYR2, SGCZ, SNTG1, TENM2, TMEM132D

Column: 12859_2022_4840_MOESM1_ESM.xlsx-Supplementary_Table_S5-Unnamed_9
Genes (34): ABCA7, AK2, AP2A2, ATP2B3, ATXN3, BRAF, C2CD4A, CAMKK2, CDKN1C, CNN2, FAM186A, FBRS, KCNJ12, KLRC2, KYAT3, LILRB2, MUC3A, MUC6, NEFH, OR8U1, PABPC1, PCMTD1, PRR14, PRR4, PRSS1, RBMXL1, SAA1, SAA2, SIRPB1, SLC35E2B, TAS2R43, TAS2R46, ZNF141, ZNF717

Column: 12859_2022_4840_MOESM1_ESM.xlsx-Supplementary_Table_S5-Unnamed_12
Genes (53): ASMTL, CAVIN3, CEBPE, CFAP119, CNTNAP2, CSF2RA, CSMD1, CSMD3, CTNNA3, DACH2, DMD, DPP10, EYS, FAM8A1, FUNDC1, GPC6, GTPBP4, GZMH, HLA-DQB1, HLA-DRB1, HLA-DRB5, IL1RAPL1, ITPRIPL2, KCNA7, KLHL34, LGALS12, LRP1B, LSAMP, MACROD2, MAP2K3, MCEMP1, MIOX, OR2T7, PDZK1IP1, PHKG2, PIRT, PPP2R3B, PSMG3, PTPRD, PTPRN2, RASL11B, RNF40, ROBO2, SCGB1C1, SLC41A1, TBL1Y, TMEM268, TP53I3, TRAPPC5, TSPO, UBE2A, ZMYM3, ZNF692

Column: 12859_2022_4840_MOESM1_ESM.xlsx-Supplementary_Table_S5-Unnamed_15
Genes (34): ABCB6, AGER, APOB, ATG9A, BOLA1, CNOT12, COL7A1, CTNNB1, ELOA2, FLG, GPR45, GPR62, H2AC20, H2AC21, H2BC21, MBD6, MUC16, MUC5B, MYH7, PCDHB8, PDCD11, PNKP, PRG4, RNF5, SACK1H, SNX17, SPTA1, SRRM2, TARS2, TPR, TRAPPC14, TRO, TTN, USP21

Column: 12859_2022_4840_MOESM1_ESM.xlsx-Supplementary_Table_S5-Unnamed_18
Genes (23): AGAP9, BOLA2B, DDX3Y, GAGE12J, GOLGA6L9, GSTT2B, HSFX1, KDM5D, MAGEA6, OPN1MW2, PRAMEF17, PRR20C, RGPD5, SLX1B, SOX15, SULT1A3, SULT1A4, TMUB1, TRIM73, TSPY8, USP51, VCX3B, VHL

Column: 12859_2022_4840_MOESM1_ESM.xlsx-Supplementary_Table_S5-Unnamed_21
Genes (43): ADAM30, ANKLE1, ARMCX2, BAG5, BRAF, C16orf86, CCDC106, CD68, CHMP4A, COMTD1, CT45A5, DRD4, DRD5, DUSP7, EIF4A1, ENKD1, FAM43B, FOXR2, FRG1, GLA, GPR101, KREMEN2, KRTAP10-4, KRTAP10-5, KRTAP4-3, KRTAP4-5, KTI12, LGI3, LIPT1, MAGEH1, MRPL53, OR11H12, PAQR4, PARD6A, PORCN, RPL36A-HNRNPH2, SFTPC, SRSF9, STK16, SWSAP1, TRIM47, ZNF580, ZNF581

Column: 12859_2022_4840_MOESM1_ESM.xlsx-Supplementary_Table_S5-Unnamed_24
Genes (40): ABCC10, AHNAK2, ANKRD36, AQP7, ATP12A, COQ10A, CS, CYP27B1, DISP2, DLK2, ERBB2, FGFR3, GGT1, GGTLC2, H1-5, HLA-B, KBTBD4, KDM6A, LAT, METTL1, MIEN1, MUC16, MUC17, MUC2, MUC20, MUC4, PCDHB2, PCDHB3, PTPMT1, RXRB, SELPLG, SIK1, SLC39A7, SLC4A2, SPNS1, TMPRSS13, TPSAB1, UBC, ZNF174, ZNF202

Column: 12859_2022_4840_MOESM1_ESM.xlsx-Supplementary_Table_S5-Unnamed_27
Genes (61): ACOT4, ALPG, ANXA2R, AP1S2, APOA5, ARMCX1, BEX3, CDCA3, CFHR1, CGB3, CNKSR1, CSDE1, CYP2D6, CYSLTR2, DVL2, FBRS, FST, FUT3, FUT6, GALT, GLUD2, GPSM3, GPX1, HNRNPA0, JMJD8, KIAA0930, KRT26, KRTAP24-1, MST1R, NEFH, NOXO1, NRAS, OR2Z1, OR6K2, OR8A1, OR9I1, ORM1, PCSK1N, PHF19, PHLDA3, PMM1, PNMA1, PSME3, RAB40AL, RFPL3, RHBDL1, RPS23, SASH3, SCML1, SEPHS2, SIGMAR1, SRSF10, STUB1, SUMO4, TAF9B, THAP3, TMEM203, TPSG1, TSR1, ZBTB22, ZPR1

Column: 12859_2022_4840_MOESM1_ESM.xlsx-Supplementary_Table_S5-Unnamed_30
Genes (70): ACTR8, ALG10B, AMPD2, ANTKMT, APEX1, APEX2, BTBD18, C12orf43, C16orf90, CAMP, CCDC78, CD300A, CFAP107, CKMT1A, CLCNKA, CLEC18A, CYSRT1, DDX24, EMC9, FDCSP, FHIP1B, FITM1, GADD45GIP1, GFER, GIPR, H2AC7, H3C4, HAGHL, HAL, HAUS5, IFNAR2-IL10RB, IL17RB, ITPRIPL1, KDELR1, KLK5, LTB4R, METRN, MYCBPAP, OR2AG2, OR2T12, OSGEP, OVOL3, PDHA2, PIP4P1, PLA2G2D, POLR2I, POTED, PSME1, PTPN11, RNASEH2C, RNF208, SELENOH, SELENOO, SGSM2, SLC4A1, SPATA31H1, SPRYD3, SREK1, SSNA1, SUPT16H, SYNGR3, TIMM8B, TMX2, TNS2, TP53RK, TUBGCP6, U2AF2, VANGL2, VCX3B, ZBTB21

Column: 12859_2022_4840_MOESM1_ESM.xlsx-Supplementary_Table_S5-Unnamed_33
Genes (17): ACP5, ANTKMT, APOBR, EEF1B2, EPOR, GPSM3, HIGD1B, IDH1, KRAS, LAMB2, LYPLA2, PBX2, RPS6KB2, SPATA25, TP53, ZNF319, ZSWIM1

Column: 12859_2022_4840_MOESM1_ESM.xlsx-Supplementary_Table_S5-Unnamed_36
Genes (19): PCDHGA1, PCDHGA10, PCDHGA11, PCDHGA12, PCDHGA2, PCDHGA3, PCDHGA4, PCDHGA5, PCDHGA6, PCDHGA7, PCDHGA8, PCDHGA9, PCDHGB1, PCDHGB2, PCDHGB3, PCDHGB4, PCDHGB6, PCDHGB7, PIK3CA

Column: 12859_2022_4840_MOESM1_ESM.xlsx-Supplementary_Table_S5-Unnamed_39
Genes (33): DNAH5, EIF2B5, HBE1, HBG2, MAGEC1, MGAM, MUC16, OBSCN, PCDHA1, PCDHA10, PCDHA2, PCDHA3, PCDHA4, PCDHA5, PCDHA6, PCDHA7, PCDHA8, PCDHA9, PCDHGA1, PCDHGA2, PCDHGA3, PCDHGA4, PCDHGA5, PCDHGA6, PCDHGA7, PCDHGA8, PCDHGB1, PCDHGB2, PCDHGB3, PCDHGB4, PCLO, RYR1, TTN

Column: 12859_2022_4840_MOESM1_ESM.xlsx-Supplementary_Table_S5-Unnamed_42
Genes (16): APC, KRAS, PCDHA1, PCDHA10, PCDHA11, PCDHA12, PCDHA13, PCDHA2, PCDHA3, PCDHA4, PCDHA5, PCDHA6, PCDHA7, PCDHA8, PCDHA9, PCDHAC1

Column: 12859_2022_4840_MOESM1_ESM.xlsx-Supplementary_Table_S5-Unnamed_45
Genes (9): ADAMTS2, CTNNA2, EPHA6, HDAC9, NRXN3, RBFOX1, RIMBP2, SEMA3A, USH2A

Column: 12859_2022_4840_MOESM1_ESM.xlsx-Supplementary_Table_S5-Unnamed_48
Genes (49): ABCB1, ADAMTS18, AOAH, ASXL3, ATP8B4, BBS9, BRINP1, CFHR2, DNAH7, EPHA7, GABRA6, GHR, GLRB, GRIA2, HMGCLL1, IMPG1, LHCGR, LIN7A, NOL4, NOS1, NOVA1, OLFM3, OPRM1, PDGFC, PEX5L, PTGFR, PTPRQ, RTN1, RUNDC3B, SCN2A, SEZ6L, SGCG, SH3GL3, SLC14A2, SLC26A7, SLCO1A2, SLCO1B3, SNRPN, SRRM4, ST6GAL2, ST6GALNAC5, STAC, TLL1, TMEFF2, TRIM5, TRPC4, TTC29, TWIST1, ZNF385B

Column: 12859_2022_4840_MOESM1_ESM.xlsx-Supplementary_Table_S6-Unnamed_2
Genes (7): C2, C3, C4A, C5, C6, PLAC8, SUPT20H
